Paper: PMC5472949
Source: Rummagene, which extracts columns of genes from supplementary tables. Genes are given as human symbols even where the study used another organism, and not in the table's order.

Column: 12943_2017_673_MOESM5_ESM.xlsx-Groups-C1-TCGA-1
Caption: expression profiles in 1026 breast cancer tumours [44]. This data measures the expression of 20,**5**  Many Tables related to the analysis of the clusters C1 and C2 based on the clinical TCGA dataset. (XLSX 936 kb)
Genes (116): ABCE1, ABHD5, ACLY, ADAT1, ALDH1B1, BRD7, CAD, CBFB, CCT2, CHN1, CPAP, CPT1A, DDX10, DDX20, DDX21, DDX46, DHX33, DNAJA2, DNMT1, DNTTIP2, DOCK10, DYNLL2, EIF3J, EML4, ESCO2, ETF1, FECH, FOXRED2, GCH1, GEMIN5, GNA12, GNPNAT1, GPATCH2, GPR63, HARBI1, HASPIN, HCCS, HIRA, HNRNPR, HSP90AA1, HSPH1, IDH3A, IPO5, IPPK, ISG20L2, KPNB1, LARS2, MAK16, MAMLD1, MARVELD2, MCM4, MCM8, METTL13, MRPL30, MTARC1, NAA16, NAA50, NEK4, NIPA2, NOC3L, NOLC1, NOP14, NUP160, NUP188, NUP205, NUP98, OGFOD1, OXCT1, PARP1, PDIK1L, PLXNA1, POLD3, POLDIP3, POLE3, POLR1F, PSMD1, PSMD11, PSME3, QTRT2, R3HDM1, RANBP17, RRP15, RRP1B, SDAD1, SERBP1, SHLD2, SLC20A1, SLC25A15, SLC71A2, SLC7A6, SNRNP40, SNX12, SOAT1, SRPK1, SRRM1, STAG1, TATDN2, TCERG1, TEX2, TEX261, TFB2M, TM7SF3, TRMT6, TTC27, TUBGCP4, UBP1, URB2, WDR3, WDR43, XPNPEP3, XPO4, ZC3H8, ZMPSTE24, ZNF618, ZNHIT6, ZNRF3

Column: 12943_2017_673_MOESM5_ESM.xlsx-Groups-C1-TCGA-2
Genes (270): ABCF1, ACD, ADISSP, AHSA1, AIFM1, AIMP2, ALKBH2, ALKBH6, ANAPC5, ARPC5, ARPC5L, ATAD3A, ATP13A1, ATP23, ATP5F1D, ATP5MC1, AURKAIP1, AVEN, BCL2L12, BCS1L, BIRC5, BOLA3, BOP1, BRIX1, BRMS1, BUD23, BYSL, C1QBP, C9orf78, CC2D1A, CCDC137, CCDC86, CCNA2, CCT3, CCT5, CCT6A, CDC123, CDC25B, CDK5, CDK5RAP1, CENPA, CENPB, CENPV, CHCHD3, CHCHD4, CHKA, CLN6, COMMD7, COPS3, COQ3, COXFA4, CRELD2, CSK, CTU2, DBF4, DCXR, DGUOK, DHRS7B, DKC1, DNAJB11, DNAJC9, DNMT3B, DPH2, DRG1, DUS1L, DUSP2, E2F1, EBNA1BP2, EIF2B1, EIF2B4, EIF5B, EIPR1, EXOSC2, EXOSC7, FANCA, FANCE, FARSA, FBXL6, FH, FLAD1, FOXM1, FPGS, FXN, GADD45GIP1, GALR2, GGCT, GLRX2, GMNN, GRHPR, GRWD1, GSTO1, HAUS8, HMBS, HNRNPD, HSCB, HSD17B10, HSPBP1, ILF2, IMP4, INTS15, IRAK1, IRF3, ISOC2, ITGAE, ITPA, ITPK1, JMJD4, KARS1, LAD1, LRP8, LRWD1, LSM10, LSM2, LTV1, LY6E, MCM7, METTL1, MICALL1, MPDU1, MPV17L2, MRPL11, MRPL12, MRPL14, MRPL21, MRPL22, MRPL3, MRPL34, MRPL36, MRPL37, MRPL47, MRPL58, MRPL9, MRPS11, MRPS12, MRPS15, MRPS25, MRPS7, MRPS9, MRTO4, MTX1, NAE1, NDUFA9, NDUFAB1, NDUFAF1, NDUFAF4, NDUFC2, NHP2, NIP7, NME1, NOC4L, NOL10, NOL7, NOP2, NOPCHAP1, NPRL3, NQO2, NUBP2, NUCLEOLIN, NUP85, NUP93, NXT1, ORAI1, PA2G4, PAK1IP1, PCYT2, PDE6D, PDSS1, PFDN4, PGP, PHB1, PHB2, PHF5A, PHRF1, PIGU, PNO1, PNP, POLDIP2, POLR1E, POLR1G, POLR2F, POLR2K, POP4, PPA1, PPIL1, PPP2R5D, PRELID1, PRMT1, PSMB2, PSMB6, PSMB7, PSMD14, PSMD3, PSMD7, PSMD8, PSMG1, PTDSS1, PTS, PUF60, PWP2, PYCR3, RAB5IF, RABEPK, RAD51, RANGAP1, RBM14, RBM28, RNFT2, ROGDI, RPL22L1, RPL29, RPP40, RPS4X, RPUSD1, RPUSD2, RRP7A, RTN4IP1, RUVBL1, SAC3D1, SARS2, SIGMAR1, SLC25A22, SLC25A28, SLC25A5, SLC2A6, SLC5A6, SNAPC4, SNRNP25, SNRPD1, SNRPD3, SPR, SRM, SS18L2, STIP1, SURF2, TACO1, TBL3, TCP1, TELO2, THOP1, TIMM10, TIMM17A, TMEM138, TMEM147, TMEM177, TMEM183A, TOMM40, TRAP1, TRAPPC3, TRMT1, TSEN54, TSSC4, TUSC1, TUSC2, UBB, UCHL3, UCK2, UFD1, USP39, UTP4, WDR4, WDR46, WDR5, WDR53, WDR62, WDR77, YDJC, YRDC, ZMYND19, ZNF593, ZNRD2

Column: 12943_2017_673_MOESM5_ESM.xlsx-Groups-C2-TCGA-1
Genes (204): AASDH, AKAP10, ANKMY2, ANKRA2, ANKRD12, ANKS1A, ANO6, APAF1, ARB2A, ARFGEF1, ARHGAP12, ARHGAP19, ARID5B, ARMCX2, ATG12, ATRN, ATXN3, BBX, BHLHE40, BNIP3L, BPTF, BRAF, CACNA1D, CALCOCO1, CALCOCO2, CAPN7, CCNG2, CCNI, CD2AP, CDKN1B, CEACAM5, CERT1, CHSY1, CITED2, CLCN6, CLK1, CNOT8, COPB1, CRBN, CSNK1A1, CUL4B, DAAM1, DCAF5, DDHD2, DENND5A, DET1, DSP, EFHC1, ELP3, ESCO1, EXD2, EXOC1, FAM117B, FAM168A, FBXO38, FBXO8, FEM1C, FLRT3, FNBP1L, FNIP2, FOXN3, FOXO3, FYCO1, GAB1, GARRE1, GBE1, GIT2, GMCL1, GOLPH3L, GPBP1L1, GPR160, HERC3, HMBOX1, HOOK1, IL17RD, IQGAP1, IRF6, JAG1, JMJD1C, JMY, KAT2B, KCTD12, KCTD9, KDM3B, KDM4B, KDM5B, KHNYN, KIFAP3, KLF3, KLHDC7A, KLHL12, KTN1, LDB3, LMBRD1, LNPK, LPIN2, LRP4, LSM11, LZIC, MAP1B, MARF1, MBNL2, MEF2A, MLLT10, MOSPD2, MSH3, MYO1B, MYO9A, NEBL, NPEPPS, NPHP3, NUMB, OCIAD1, OGA, OXR1, OXSR1, PAFAH2, PAN3, PEX19, PGM2L1, PGRMC2, PHF3, PIK3C2A, PIK3C3, PJA2, PRKAB2, PUM1, RAB33B, RAB6C, RB1CC1, RBMS2, RCOR3, REPS2, RHPN2, RIT1, RNF111, RNF19A, RNF20, RNMT, RORA, RSBN1, RSF1, RSPH3, RYBP, SAV1, SCAPER, SEC24A, SENP7, SERINC1, SERINC3, SERPINB1, SLC38A2, SLU7, SMC2, SNX1, SNX25, SORL1, SP4, SPATA7, SPG11, STC2, SUCLG2, TANC2, TBC1D20, TBC1D23, TCP11L2, TESK2, TMEM144, TMEM59, TMF1, TPBG, TRAK1, TRPC1, UBA6, UBTD2, UFSP2, USO1, USP3, USP53, VAMP4, WASF2, WEE1, WSB1, ZBTB25, ZDHHC17, ZFP90, ZFYVE1, ZFYVE26, ZKSCAN1, ZKSCAN4, ZMYM2, ZNF136, ZNF148, ZNF292, ZNF33A, ZNF33B, ZNF350, ZNF395, ZNF516, ZNF570, ZNF573, ZNF585B, ZNF654, ZNF766

Column: 12943_2017_673_MOESM5_ESM.xlsx-Groups-C2-TCGA-2
Genes (88): ACOT9, ADORA2B, AGTPBP1, ALDOC, ANGPTL4, ANKRD11, ANXA1, ANXA2, ANXA3, ATP2C1, BACE2, BAIAP2L1, BTG1, C1GALT1, CA9, CCDC90B, CCNY, CD68, CEP57, CLDND1, CRHR1, CSRP2, DARS1, DOCK7, DSC2, EEF1G, EGFR, EGLN1, EIF3E, ENO1, ERRFI1, FGF11, FTH1, FYN, GLG1, GLRX, HECA, IGFBP3, MALL, MAST1, MET, MEX3C, MT1X, MYO7A, NDRG1, NDRG4, NTAN1, OPTN, OSBPL3, PANX1, PERP, PFKP, PGM1, PLOD1, PLOD2, RASAL1, RIOK3, RLF, RNF122, RNF24, RRAGD, S100A10, SAMTOR, SAP30, SH3GL3, SLC29A4, SLC2A1, SLC2A14, SLC45A3, SLC6A8, SMAP1, SMYD2, SNAPC1, STEAP3, TCP11L1, TES, TET1, TMEM123, TMEM43, TMEM65, TRIM29, TSPAN6, TULP3, UGP2, UPF2, VEGFA, YEATS2, ZNF695

Column: 12943_2017_673_MOESM5_ESM.xlsx-Groups-C2-TCGA-3
Genes (167): ABTB1, ACP5, ACTR1B, ADPRS, AGPAT2, ALDOA, ALKBH5, AMZ2, ANKZF1, ARID3A, ARID5A, ARL8A, ARPC3, ARTN, ATP6V1D, BCKDHA, BCKDK, BNIP3, BRF2, C11orf68, C17orf58, C8orf58, CAMLG, CCDC28A, CDK18, CDK3, CHRNB1, CHST5, CIRSR, CLIC1, CLK3, CRADD, CTRB2, DAPK3, DDB2, DHDH, DNAJB2, DNAJC4, DNAL4, DNASE1, DNM2, DPCD, EFNA1, EFNA3, EFNA4, ENO3, FAM117A, FAM162A, FTL, GABARAP, GAPDH, GLTP, GPI, GRIN3B, GYS1, HACL2, HDAC3, HMGCL, HS1BP3, IER5, ING2, INHA, IRF7, IRF9, JAG2, JUP, KCTD11, KIFC2, LCAT, LETMD1, LGALS1, LONP1, LSR, MAPK7, MATCAP1, MBD6, MED15, METTL27, MIF, MNT, MPI, MT1F, MUC20, NAB2, NAIF1, NARF, NCKIPSD, NDUFC1, NECTIN4, NLRX1, NOL3, ORAI3, OS9, PCBP1, PDZD7, PER1, PGAP2, PIGP, PKD1, PLCD1, PMM1, POLD4, POLL, POLR2H, PPFIA4, PPME1, PPP1R11, PPP1R13L, PPP2R5B, PRPH, PRPSAP2, PRSS53, PRSS8, PTK6, PTOV1, RALGDS, RASSF7, RBCK1, RETREG2, RGL2, RNF113A, RTL8C, RTN3, RUSF1, SCARB1, SCNN1B, SH2B2, SH3BP2, SH3GL1, SIRT5, SIRT7, SLC27A1, SPAG4, SPINT1, SPSB3, SRD5A3, STAT6, SUMF2, SUPT5H, SYF2, SYNGR3, TBC1D22A, TH, THAP8, TMEM18, TMSB10, TNIP1, TPI1, TRIB3, TRIM46, TSKU, TSPAN31, UAP1L1, UBC, UBE2O, UBXN6, UPK1A, VKORC1, VMA22, VPS37D, YJU2B, ZFYVE19, ZNF205, ZNF212, ZNF581, ZNF775, ZNHIT3

Column: 12943_2017_673_MOESM1_ESM.xlsx-C1-Gene_Symbol
Caption: different breast cancer subtypes, and testing the hypoxia response using different experimental setups (Table **1**)  List of the 15,588 genes used as input to the UNCLES clustering analysis and the 504 and 598 genes in C1 and C2, respectively. (XLSX 411 kb)
Genes (500): ABCE1, ABCF1, ABHD5, ACD, ACLY, ADAT1, ADISSP, AHSA1, AIFM1, AIMP2, ALDH1B1, ALKBH2, ALKBH6, AMER1, ANAPC5, AP1B1, ARPC5, ARPC5L, ATAD3A, ATIC, ATP13A1, ATP23, ATP5F1A, ATP5F1D, ATP5MC1, AUNIP, AURKAIP1, AVEN, BCL2L12, BCS1L, BIRC5, BLMH, BOLA2B, BOLA3, BOP1, BRAT1, BRD7, BRIX1, BRMS1, BUD23, BYSL, BZW2, C1QBP, C9orf78, CAD, CALM2, CAMKK2, CBFB, CC2D1A, CCDC137, CCDC86, CCNA2, CCND3, CCNH, CCT2, CCT3, CCT5, CCT6A, CDC123, CDC25B, CDK5, CDK5RAP1, CENPA, CENPB, CENPV, CHCHD3, CHCHD4, CHKA, CHN1, CLDN23, CLEC16A, CLN6, CMC2, CNDP2, COA7, COMMD7, COPRS, COPS3, COQ3, CORO1A, COX14, COXFA4, CPAP, CPT1A, CRELD2, CSK, CTU2, DBF4, DCTPP1, DCXR, DDAH1, DDX10, DDX20, DDX21, DDX39A, DDX46, DGUOK, DHRS7B, DHX33, DIMT1, DIO1, DKC1, DNAJA2, DNAJA3, DNAJB11, DNAJC9, DNMT1, DNMT3B, DNTTIP2, DOCK10, DPH2, DPH7, DRG1, DUS1L, DUSP2, DYNLL2, E2F1, EBNA1BP2, EIF2B1, EIF2B4, EIF2B5, EIF3J, EIF5B, EIPR1, ELAC2, EMC6, EMC8, EML4, EN2, ESCO2, ETF1, EXOG, EXOSC2, EXOSC7, FAM222A, FAM241A, FANCA, FANCE, FARSA, FBXL6, FDX1, FECH, FH, FJX1, FKBP5, FLAD1, FOXM1, FOXRED2, FPGS, FXN, GADD45GIP1, GALR2, GCH1, GEMIN5, GGCT, GLA, GLRX2, GMNN, GNA12, GNPNAT1, GOT2, GPATCH2, GPR63, GRHPR, GRWD1, GSTO1, GTF3C1, GYG1, HARBI1, HASPIN, HAUS8, HCCS, HGH1, HIRA, HMBS, HNRNPD, HNRNPF, HNRNPR, HSCB, HSD17B10, HSP90AA1, HSPBP1, HSPH1, IDH3A, ILF2, IMP4, INTS15, IPO4, IPO5, IPPK, IQCE, IRAK1, IRF3, ISG20L2, ISOC2, ITGAE, ITPA, ITPK1, JADE2, JMJD4, KARS1, KIF1C, KLC2, KPNB1, LACTB, LAD1, LARS2, LBHD1, LETM1, LPCAT3, LRP8, LRWD1, LSM10, LSM2, LTV1, LY6E, LYRM4, MAK16, MAMLD1, MAN2A2, MANEAL, MARVELD2, MCM4, MCM7, MCM8, MCMBP, MED24, METTL1, METTL13, MICA, MICALL1, MOB1B, MPDU1, MPV17L2, MRPL11, MRPL12, MRPL14, MRPL21, MRPL22, MRPL3, MRPL30, MRPL34, MRPL36, MRPL37, MRPL47, MRPL49, MRPL58, MRPL9, MRPS11, MRPS12, MRPS15, MRPS25, MRPS7, MRPS9, MRTO4, MTARC1, MTX1, MYBBP1A, NAA16, NAA50, NAE1, NDUFA9, NDUFAB1, NDUFAF1, NDUFAF4, NDUFC2, NEK4, NHP2, NIFK, NIP7, NIPA2, NME1, NOC3L, NOC4L, NOL10, NOL7, NOLC1, NOP14, NOP2, NOPCHAP1, NPRL3, NQO2, NT5C3A, NUBP2, NUCLEOLIN, NUP160, NUP188, NUP205, NUP85, NUP93, NUP98, NXT1, OGFOD1, ORAI1, OXCT1, PA2G4, PAK1IP1, PARP1, PARPBP, PASK, PCCB, PCYT2, PDE6D, PDIK1L, PDSS1, PFDN4, PGP, PHB1, PHB2, PHF5A, PHRF1, PIGU, PITPNA, PLXNA1, PNO1, PNP, POLD3, POLDIP2, POLDIP3, POLE3, POLR1E, POLR1F, POLR1G, POLR2F, POLR2K, POLR3H, POLR3K, PON2, POP4, PPA1, PPIL1, PPM1F, PPP2CA, PPP2R5D, PRELID1, PRICKLE4, PRMT1, PRMT6, PRPS1, PSMB2, PSMB6, PSMB7, PSMD1, PSMD11, PSMD14, PSMD3, PSMD7, PSMD8, PSME3, PSMG1, PTBP2, PTDSS1, PTS, PUF60, PWP2, PYCR3, QTRT2, R3HDM1, RAB35, RAB5IF, RABEPK, RAD51, RANBP17, RANGAP1, RBM14, RBM28, RBPMS2, RFTN1, RIOX1, RNFT2, ROGDI, RPF1, RPL22L1, RPL29, RPP40, RPRM, RPS4X, RPUSD1, RPUSD2, RRP15, RRP1B, RRP36, RRP7A, RSL1D1, RTN4IP1, RUSC1, RUVBL1, SAC3D1, SARS2, SDAD1, SERBP1, SETD1B, SGK1, SHLD2, SIGMAR1, SLC20A1, SLC25A15, SLC25A21, SLC25A22, SLC25A28, SLC25A5, SLC2A6, SLC35F6, SLC5A6, SLC71A2, SLC7A6, SLCO3A1, SLIRP, SNAPC4, SNAPC5, SNRNP25, SNRNP40, SNRPD1, SNRPD3, SNX12, SOAT1, SPHK1, SPR, SPRTN, SRM, SRPK1, SRRM1, SRSF2, SRSF3, SS18L2, STAG1, STIP1, SUGP2, SURF2, SZRD1, TACO1, TANGO6, TATDN2, TBL3, TCERG1, TCP1, TELO2, TEX2, TEX261, TFB2M, THEM4, THOP1, TIMM10, TIMM17A, TIMM23, TM7SF3, TMEM109, TMEM138, TMEM147, TMEM177, TMEM183A, TOMM40, TP53RK, TPMT, TRAP1, TRAPPC3, TREX2, TRMT1, TRMT6, TSEN2, TSEN54, TSSC4, TTC27, TUBGCP4, TUSC1, TUSC2, TYW2, UBB, UBIAD1, UBP1, UCHL3, UCK2, UFD1, URB2, USB1, USP39, UTP4, WDR3, WDR4, WDR43, WDR46, WDR5, WDR53, WDR62, WDR77, WWC1, XPNPEP3, XPO4, YDJC, YRDC, ZC3H8, ZDHHC14, ZMPSTE24, ZMYND19, ZNF30, ZNF593, ZNF618, ZNHIT6, ZNRD2, ZNRF3

Column: 12943_2017_673_MOESM1_ESM.xlsx-C2-Gene_Symbol
Genes (596): AASDH, ABHD4, ABTB1, ACOT9, ACP5, ACSL1, ACTR1B, ADIPOR1, ADORA2B, ADPRM, ADPRS, AGO4, AGPAT2, AGTPBP1, AJUBA, AK4, AKAP10, ALDOA, ALDOC, ALG9, ALKBH5, ALOXE3, AMPD3, AMZ2, ANGPTL4, ANKMY2, ANKRA2, ANKRD11, ANKRD12, ANKS1A, ANKZF1, ANO6, ANXA1, ANXA2, ANXA3, APAF1, ARB2A, ARFGEF1, ARFGEF3, ARHGAP12, ARHGAP19, ARHGEF5, ARID3A, ARID3B, ARID5A, ARID5B, ARK2C, ARL8A, ARLN, ARMCX2, ARPC3, ARTN, ASPH, ATG12, ATG14, ATOSB, ATP2C1, ATP6V1D, ATRN, ATXN3, BACE2, BAG6, BAIAP2L1, BBX, BCKDHA, BCKDK, BCL10, BCL9L, BHLHE40, BNIP3, BNIP3L, BPTF, BRAF, BRF2, BSDC1, BTG1, C11orf68, C17orf58, C1GALT1, C2CD4A, C8orf58, CA9, CACNA1D, CALCOCO1, CALCOCO2, CAMLG, CAPN7, CCDC112, CCDC28A, CCDC90B, CCNG2, CCNI, CCNY, CD2AP, CD68, CDK18, CDK3, CDKN1B, CEACAM5, CELSR3, CEP57, CERT1, CHRNB1, CHST5, CHSY1, CIRSR, CITED2, CLCN6, CLDND1, CLIC1, CLK1, CLK3, CNOT8, COPB1, CRADD, CRBN, CRHR1, CSNK1A1, CSRP2, CTC1, CTRB2, CTSV, CUL4B, DAAM1, DAPK3, DARS1, DCAF5, DDB2, DDHD2, DENND5A, DET1, DHDH, DHX32, DMTF1, DNAJB2, DNAJC4, DNAL4, DNASE1, DNM2, DOCK6, DOCK7, DPCD, DSC2, DSP, DUSP3, ECI2, EEF1G, EFEMP2, EFHC1, EFNA1, EFNA3, EFNA4, EGFR, EGLN1, EGLN3, EHD2, EIF3E, ELL2, ELP3, ENO1, ENO2, ENO3, ERCC5, ERO1A, ERRFI1, ESCO1, ESYT1, EXD2, EXOC1, FAM117A, FAM117B, FAM162A, FAM168A, FBXO38, FBXO41, FBXO42, FBXO8, FEM1C, FGF11, FHL2, FLRT3, FNBP1L, FNIP2, FOXN3, FOXO3, FTH1, FTL, FYCO1, FYN, GAB1, GABARAP, GABARAPL1, GAD1, GAPDH, GAREM1, GARRE1, GBE1, GIT2, GLG1, GLRX, GLTP, GMCL1, GOLPH3L, GPANK1, GPBP1L1, GPI, GPR137B, GPR160, GPX3, GPX8, GRIN3B, GSTA4, GYS1, HACL2, HDAC3, HECA, HERC3, HILPDA, HK2, HLA-E, HMBOX1, HMGCL, HMGCLL1, HOOK1, HS1BP3, IER5, IGFBP3, IKBIP, IL17RD, ING2, INHA, INSIG2, IQGAP1, IRF6, IRF7, IRF9, IST1, ITGA5, JAG1, JAG2, JMJD1C, JMY, JUP, KAT2B, KCTD11, KCTD12, KCTD9, KDM3B, KDM4B, KDM5B, KHNYN, KIFAP3, KIFC2, KLF3, KLHDC7A, KLHL12, KMT2E, KTN1, LCAT, LDB3, LETMD1, LGALS1, LMBRD1, LNPK, LONP1, LPIN2, LRP4, LRRC37B, LSM11, LSR, LTA4H, LTN1, LZIC, MALL, MANBA, MAP1B, MAP1LC3B, MAP2K1, MAPK7, MARF1, MAST1, MATCAP1, MBD6, MBNL2, MEAK7, MED15, MEF2A, MET, METTL22, METTL27, MEX3C, MIF, MKRN1, MLLT10, MMP11, MMS19, MNT, MOSPD2, MPI, MRGBP, MSH3, MT1F, MT1X, MUC20, MXI1, MYADM, MYH9, MYO1B, MYO1D, MYO7A, MYO9A, NAB2, NAIF1, NAPB, NARF, NCKIPSD, NDRG1, NDRG4, NDUFC1, NEBL, NECTIN4, NFE2L1, NHSL3, NIM1K, NLRX1, NOL3, NPEPPS, NPHP3, NREP, NTAN1, NUMB, OARD1, OCIAD1, OGA, OPTN, OR1E1, ORAI3, OS9, OSBPL3, OSER1, OXR1, OXSR1, P4HA1, P4HA2, PAFAH2, PAM, PAN3, PANX1, PARP6, PCBP1, PDK3, PDZD7, PER1, PERP, PEX19, PFKFB3, PFKP, PGAP2, PGK1, PGM1, PGM2L1, PGRMC2, PHF10, PHF3, PHYKPL, PIGP, PIK3C2A, PIK3C3, PJA2, PKD1, PLCD1, PLEKHA2, PLOD1, PLOD2, PMM1, POLD4, POLL, POLR2H, PPFIA4, PPME1, PPP1R11, PPP1R13L, PPP2R5B, PRELID2, PRKAB2, PRPH, PRPSAP2, PRSS53, PRSS8, PTK6, PTOV1, PUM1, PXDN, QSOX1, RAB11FIP5, RAB33B, RAB6C, RAD51B, RALGDS, RASAL1, RASSF7, RB1CC1, RBCK1, RBMS2, RBMX, RBPJ, RCOR3, REPS2, RETREG2, RGL2, RHOA, RHPN2, RIOK3, RIT1, RLF, RNF111, RNF113A, RNF122, RNF19A, RNF20, RNF24, RNF39, RNF44, RNMT, RORA, RPAP1, RRAGD, RSBN1, RSF1, RSPH3, RTL8C, RTN3, RUSF1, RYBP, S100A10, SAMTOR, SAP30, SAV1, SCAPER, SCARB1, SCNN1B, SCRN1, SEC24A, SEMA4B, SENP7, SERINC1, SERINC3, SERPINB1, SH2B2, SH3BP2, SH3GL1, SH3GL3, SIRT5, SIRT7, SLC27A1, SLC29A4, SLC2A1, SLC2A14, SLC38A2, SLC45A3, SLC6A8, SLU7, SMAP1, SMARCAL1, SMC2, SMYD2, SNAPC1, SNX1, SNX25, SORL1, SP4, SPAG4, SPATA7, SPATS2, SPG11, SPINT1, SPOCK1, SPRY1, SPSB3, SRD5A3, SRPX, SRSF9, STAMBP, STAT2, STAT6, STAU1, STC1, STC2, STEAP3, SUCLG2, SUMF2, SUPT5H, SYDE1, SYF2, SYNGR3, TANC2, TBC1D20, TBC1D22A, TBC1D23, TCP11L1, TCP11L2, TES, TESK2, TET1, TFDP2, TH, THAP8, TINF2, TMEM123, TMEM144, TMEM18, TMEM260, TMEM263, TMEM43, TMEM59, TMEM65, TMEM94, TMF1, TMSB10, TNIP1, TNS2, TPBG, TPI1, TRAK1, TRIB3, TRIM29, TRIM46, TRPC1, TSKU, TSPAN31, TSPAN6, TUFT1, TULP3, UAP1L1, UBA6, UBC, UBE2O, UBTD2, UBXN6, UFSP2, UGP2, UPF2, UPK1A, USO1, USP3, USP53, VAMP4, VEGFA, VEGFC, VKORC1, VMA22, VPS37D, WASF2, WDR45B, WEE1, WLS, WSB1, YEATS2, YJU2B, ZBTB25, ZDHHC17, ZDHHC7, ZDHHC9, ZFP90, ZFYVE1, ZFYVE19, ZFYVE26, ZKSCAN1, ZKSCAN4, ZMYM2, ZNF136, ZNF148, ZNF185, ZNF205, ZNF212, ZNF277, ZNF285, ZNF292, ZNF337, ZNF33A, ZNF33B, ZNF350, ZNF395, ZNF419, ZNF439, ZNF516, ZNF570, ZNF573, ZNF581, ZNF585B, ZNF654, ZNF695, ZNF7, ZNF766, ZNF775, ZNHIT3
